Paper: PMC11744895 (part 2 of 5)
Source: Rummagene, which extracts columns of genes from supplementary tables. Genes are given as human symbols even where the study used another organism, and not in the table's order.

Column: 13046_2025_3276_MOESM2_ESM.xlsx-GO-BP_lipid-Unnamed_18
Genes (67): A3GALT2, A4GALT, ABCA2, ARSA, ASAH1, B3GALNT1, B3GALT1, B3GALT2, B3GALT4, B4GALNT1, B4GALT3, B4GALT5, B4GALT6, BAX, CERK, CLN6, CPTP, CTSA, ENPP7, ESYT1, ESYT2, ESYT3, FA2H, GAL3ST1, GALC, GBA1, GBA2, GBA3, GLA, GLB1, GLTP, GM2A, HEXA, HEXB, ITGB8, KIT, LARGE1, NAGA, NEU1, NEU2, NEU3, NEU4, PRKAA1, PRKCD, PSAP, SMPD1, SMPD2, SMPD3, SMPD4, ST3GAL1, ST3GAL2, ST3GAL5, ST6GALNAC3, ST6GALNAC4, ST6GALNAC5, ST6GALNAC6, ST8SIA1, ST8SIA2, ST8SIA3, ST8SIA4, ST8SIA5, ST8SIA6, STS, SUMF1, SUMF2, UGCG, UGT8

Column: 13046_2025_3276_MOESM2_ESM.xlsx-GO-BP_lipid-Unnamed_19
Genes (28): A3GALT2, A4GALT, B3GALT1, B3GALT2, B3GALT4, B4GALNT1, B4GALT3, B4GALT5, B4GALT6, FA2H, GAL3ST1, LARGE1, PRKAA1, ST3GAL1, ST3GAL2, ST3GAL5, ST6GALNAC3, ST6GALNAC4, ST6GALNAC5, ST6GALNAC6, ST8SIA1, ST8SIA2, ST8SIA3, ST8SIA4, ST8SIA5, ST8SIA6, UGCG, UGT8

Column: 13046_2025_3276_MOESM2_ESM.xlsx-GO-BP_lipid-Unnamed_20
Genes (713): A3GALT2, A4GALT, ABCA2, ABCA3, ABCA8, ABCB11, ABCD1, ABCD2, ABCD3, ABCG1, ABHD1, ABHD2, ABHD3, ABHD4, ABHD5, ABHD6, ABHD8, ACAA2, ACACA, ACACB, ACADL, ACADVL, ACAT2, ACBD3, ACER1, ACER2, ACER3, ACHE, ACLY, ACOT4, ACOT7, ACOT8, ACOX2, ACP6, ACSBG1, ACSBG2, ACSF3, ACSL1, ACSL3, ACSL4, ACSL5, ACSL6, ACSM1, ACSM2A, ACSM2B, ACSM3, ACSM4, ACSM5, ACSM6, ACSS1, ACSS2, ADGRF5, ADIPOQ, ADIPOR1, ADIPOR2, ADM, AGK, AGMO, AGPAT1, AGPAT2, AGPAT3, AGPAT4, AGPAT5, AGPS, AJUBA, AKR1B1, AKR1B15, AKR1C3, AKR1C4, AKR1D1, AKT1, ALDH1A2, ALDH1A3, ALDH3A2, ALDH3B1, ALDH3B2, ALDH8A1, ALOX12, ALOX12B, ALOX15, ALOX15B, ALOX5, ALOXE3, ALPI, AMACR, ANG, ANXA1, APOA1, APOA2, APOA4, APOA5, APOB, APOC1, APOC2, APOC3, APOE, ARF1, ARF3, ARV1, ASAH1, ASAH2, ASAH2B, ASXL3, ATM, ATP1A1, AVIL, AVP, AVPR1A, AWAT2, B3GALT1, B3GALT2, B3GALT4, B3GNT5, B4GALNT1, B4GALT3, B4GALT5, B4GALT6, BAAT, BCO1, BMP2, BMP5, BMP6, BMX, BRCA1, C3, CACNA1H, CAPN2, CBR1, CBR4, CCDC3, CCN1, CD74, CDIPT, CDK4, CDS1, CDS2, CEACAM1, CEPT1, CERKL, CERS1, CERS2, CERS3, CERS4, CERS5, CERS6, CERT1, CES1, CFTR, CGA, CH25H, CHAT, CHKA, CHKB, CHP1, CHPT1, CLCN2, CLN3, CLN8, CNEP1R1, COQ2, CPNE1, CPNE3, CPNE6, CPNE7, CREB1, CREBL2, CRLS1, CRPPA, CSNK1G2, CSNK2A1, CSNK2A2, CSNK2B, CTDNEP1, CWH43, CYB5R1, CYB5R2, CYB5R3, CYP11A1, CYP11B1, CYP11B2, CYP17A1, CYP19A1, CYP1A1, CYP1A2, CYP21A2, CYP27A1, CYP27B1, CYP2C8, CYP2C9, CYP2D6, CYP2E1, CYP2R1, CYP39A1, CYP3A4, CYP3A7, CYP46A1, CYP4F22, CYP51A1, CYP7A1, CYP7B1, CYP8B1, DAGLB, DDHD1, DDHD2, DECR2, DEGS1, DEGS2, DGAT1, DGAT2, DGAT2L6, DGKA, DGKB, DGKD, DGKE, DGKG, DGKH, DGKQ, DGKZ, DHCR24, DHCR7, DHDDS, DHH, DHRS11, DHRS9, DKK3, DKKL1, DOLK, DOLPP1, DPAGT1, DPM1, DPM2, DPM3, EBP, EDN1, EDN2, EGR1, EIF6, ELOVL1, ELOVL2, ELOVL3, ELOVL4, ELOVL5, ELOVL6, ELOVL7, ENHO, ENPP7, EPHX2, ERG28, ERLIN1, ERLIN2, ETNK1, ETNK2, ETNPPL, FA2H, FABP3, FABP5, FADS1, FADS2, FADS3, FADS6, FAM3A, FAR1, FASN, FAXDC2, FBXW7, FDFT1, FDPS, FDX1, FDX2, FDXR, FGF1, FGF19, FGF2, FGFR4, FIG4, FITM1, FITM2, FSHB, G6PD, GAL3ST1, GAL3ST2, GAL3ST3, GAL3ST4, GBA1, GBGT1, GFI1, GGPS1, GIP, GK, GNPAT, GPAA1, GPAM, GPAT2, GPAT3, GPAT4, GPD1, GPD1L, GPER1, GPLD1, GPX4, GSTM1, GSTM2, GSTM4, GSTP1, H6PD, HACD1, HACD2, HACD3, HACD4, HDHD5, HEXB, HINT2, HMGCR, HMGCS1, HMGCS2, HPGD, HPGDS, HSD11B1, HSD11B2, HSD17B1, HSD17B10, HSD17B11, HSD17B12, HSD17B13, HSD17B14, HSD17B2, HSD17B3, HSD17B4, HSD17B6, HSD17B7, HSD17B8, HSD3B1, HSD3B2, HSD3B7, HTR2A, HTR2B, HTR2C, IDH1, IDI1, IDI2, IFNG, IGFBP7, IL1B, IMPA1, INPP4A, INPP4B, INPP5D, INPP5E, INPP5F, INPP5J, INPP5K, INPPL1, INS, INSIG1, INSIG2, ISYNA1, KDSR, KPNB1, LARGE1, LBR, LCAT, LCLAT1, LDLR, LEP, LHB, LIAS, LIPC, LIPG, LIPH, LIPI, LPCAT1, LPCAT2, LPCAT3, LPCAT4, LPGAT1, LPIN1, LPIN2, LPIN3, LPL, LSS, LTA4H, LTC4S, MALRD1, MBOAT1, MBOAT2, MBOAT7, MBTPS1, MBTPS2, MCAT, MECR, MED1, MFSD2A, MGLL, MID1IP1, MIF, MLXIPL, MLYCD, MOGAT1, MOGAT2, MOGAT3, MPPE1, MSMO1, MTM1, MTMR1, MTMR12, MTMR14, MTMR2, MTMR3, MTMR4, MTMR6, MTMR7, MTMR8, MTMR9, MTOR, MVD, MVK, NDUFAB1, NFKB1, NFYA, NFYB, NFYC, NPC1L1, NR0B1, NR1D1, NR1H2, NR1H3, NR1H4, NR5A1, NSDHL, NSMAF, NUS1, OCRL, OLAH, ORMDL1, ORMDL2, ORMDL3, OSBP, OSBPL1A, OSBPL2, OSBPL3, OSBPL6, OSBPL7, OSBPL9, OXSM, P2RX1, PAM, PBX1, PCK1, PCK2, PCTP, PCYT1A, PCYT1B, PCYT2, PDGFA, PDGFB, PDK4, PDSS1, PDSS2, PECR, PEDS1, PEMT, PEX7, PGAP1, PGAP2, PGAP3, PGAP4, PGS1, PHOSPHO1, PI4K2A, PI4K2B, PI4KA, PI4KB, PIBF1, PIGA, PIGB, PIGC, PIGF, PIGG, PIGH, PIGK, PIGL, PIGM, PIGN, PIGO, PIGP, PIGQ, PIGS, PIGT, PIGU, PIGV, PIGW, PIGX, PIGY, PIGZ, PIK3C2A, PIK3C2B, PIK3C2G, PIK3C3, PIK3CA, PIK3CB, PIK3CD, PIK3CG, PIK3R1, PIK3R2, PIK3R3, PIK3R4, PIK3R5, PIK3R6, PIKFYVE, PIP4K2A, PIP4K2B, PIP4K2C, PIP5K1A, PIP5K1B, PIP5K1C, PISD, PITPNM1, PITPNM2, PITPNM3, PLA2G10, PLA2G12A, PLA2G15, PLA2G1B, PLA2G2A, PLA2G2D, PLA2G2E, PLA2G2F, PLA2G3, PLA2G4A, PLA2G4B, PLA2G4C, PLA2G4D, PLA2G4F, PLA2G5, PLA2G6, PLAAT3, PLCE1, PLCG2, PLD1, PLD2, PLD6, PLEKHA1, PLEKHA2, PLEKHA3, PLEKHA4, PLEKHA8, PLIN5, PLP1, PLPP1, PLPP2, PLPP3, PLPP6, PLSCR1, PLSCR3, PMVK, PNPLA1, PNPLA2, PNPLA3, PNPLA8, PPARA, PPARD, PPARGC1A, PPM1L, PRKAA1, PRKAA2, PRKAB1, PRKAB2, PRKAG1, PRKAG2, PRKAG3, PRKCD, PRKD1, PRKD2, PRKD3, PRLR, PROX1, PRPF19, PRXL2B, PTDSS1, PTDSS2, PTEN, PTGDS, PTGES, PTGES2, PTGES3, PTGIS, PTGS1, PTGS2, PTPMT1, PTPN13, PYURF, QKI, RAB14, RAB38, RAB4A, RAB5A, RACK1, RAN, RBP1, RDH10, RDH8, REST, RGN, RPE65, RUFY1, SACM1L, SAMD8, SBF1, SC5D, SCAP, SCARB1, SCCPDH, SCD, SCD5, SCP2, SCP2D1, SDR42E1, SDR42E2, SEC14L2, SELENOI, SERAC1, SERINC1, SERINC4, SERINC5, SERPINA12, SGMS1, SGMS2, SGPL1, SGPP1, SGPP2, SH3YL1, SIK1, SIRT1, SIRT3, SIRT4, SLC27A1, SLC27A2, SLC27A5, SLC44A1, SLC44A2, SLC44A3, SLC44A4, SLC44A5, SLC45A3, SMPD1, SMPD2, SMPD3, SMPD4, SNAI1, SNAI2, SOD1, SORBS1, SP1, SPHK1, SPHK2, SPTLC1, SPTLC2, SPTLC3, SPTSSA, SPTSSB, SQLE, SRD5A1, SRD5A2, SRD5A3, SREBF1, SREBF2, ST3GAL1, ST3GAL2, ST3GAL4, ST3GAL5, ST6GALNAC3, ST6GALNAC4, ST6GALNAC5, ST6GALNAC6, ST8SIA1, ST8SIA2, ST8SIA3, ST8SIA4, ST8SIA5, ST8SIA6, STAR, STARD10, STARD3, STARD3NL, STARD4, STARD7, SYNJ1, SYNJ2, TAMM41, TBXAS1, TECR, TECRL, THNSL2, THRSP, TLCD3B, TM7SF2, TMEM38B, TNF, TNFRSF1A, TPTE2, TREX1, TRIB3, TSPO, TSPOAP1, UGCG, UGT8, VAC14, VAPA, VAPB, WDTC1, WNT4, XBP1, ZBTB20

Column: 13046_2025_3276_MOESM2_ESM.xlsx-GO-BP_lipid-Unnamed_21
Genes (267): ABCA2, ABCA8, ABHD3, ABHD4, ABHD5, ABHD8, ACHE, ACP6, ACSL3, ADGRF5, AGK, AGPAT1, AGPAT2, AGPAT3, AGPAT4, AGPAT5, AJUBA, ALOX15, ALPI, APOA1, APOA2, ARF1, ARF3, ATM, BMX, CAPN2, CDIPT, CDS1, CDS2, CEPT1, CHAT, CHKA, CHKB, CHP1, CHPT1, CLN3, CPNE1, CPNE3, CPNE6, CPNE7, CRLS1, CSNK2A1, CSNK2A2, CSNK2B, CWH43, DDHD1, DDHD2, DGKA, DGKB, DGKD, DGKE, DGKG, DGKH, DGKQ, DGKZ, DHDDS, DOLK, DOLPP1, DPAGT1, DPM1, DPM2, DPM3, ETNK1, ETNK2, ETNPPL, FABP3, FABP5, FADS1, FAR1, FDPS, FGF2, FIG4, FITM1, FITM2, GGPS1, GNPAT, GPAA1, GPAM, GPAT2, GPAT3, GPAT4, GPD1, GPD1L, HDHD5, HEXB, HMGCS1, HMGCS2, HTR2A, HTR2B, HTR2C, IDH1, IDI1, IDI2, IMPA1, INPP4A, INPP4B, INPP5D, INPP5E, INPP5F, INPP5J, INPP5K, INPPL1, ISYNA1, LCAT, LCLAT1, LIPH, LIPI, LPCAT1, LPCAT2, LPCAT3, LPCAT4, LPGAT1, LPIN1, LPIN2, LPIN3, MBOAT1, MBOAT2, MBOAT7, MFSD2A, MPPE1, MTM1, MTMR1, MTMR12, MTMR14, MTMR2, MTMR3, MTMR4, MTMR6, MTMR7, MTMR8, MTMR9, MVD, MVK, NR1H4, NUS1, OCRL, ORMDL3, PCTP, PCYT1A, PCYT1B, PCYT2, PDGFA, PDGFB, PEMT, PGAP1, PGAP2, PGAP3, PGAP4, PGS1, PHOSPHO1, PI4K2A, PI4K2B, PI4KA, PI4KB, PIGA, PIGB, PIGC, PIGF, PIGG, PIGH, PIGK, PIGL, PIGM, PIGN, PIGO, PIGP, PIGQ, PIGS, PIGT, PIGU, PIGV, PIGW, PIGX, PIGY, PIGZ, PIK3C2A, PIK3C2B, PIK3C2G, PIK3C3, PIK3CA, PIK3CB, PIK3CD, PIK3CG, PIK3R1, PIK3R2, PIK3R3, PIK3R4, PIK3R5, PIK3R6, PIKFYVE, PIP4K2A, PIP4K2B, PIP4K2C, PIP5K1A, PIP5K1B, PIP5K1C, PISD, PITPNM1, PITPNM2, PITPNM3, PLA2G10, PLA2G12A, PLA2G1B, PLA2G2A, PLA2G2D, PLA2G2E, PLA2G2F, PLA2G4A, PLA2G4B, PLA2G4C, PLA2G4D, PLA2G5, PLA2G6, PLAAT3, PLCG2, PLD1, PLD2, PLD6, PLEKHA1, PLEKHA2, PLEKHA3, PLEKHA4, PLEKHA8, PLSCR1, PLSCR3, PMVK, PNPLA3, PPARD, PTDSS1, PTDSS2, PTEN, PTPMT1, PTPN13, PYURF, RAB14, RAB38, RAB4A, RAB5A, RUFY1, SACM1L, SAMD8, SBF1, SELENOI, SERAC1, SERINC1, SERINC4, SERINC5, SGMS1, SGMS2, SH3YL1, SLC27A1, SLC44A1, SLC44A2, SLC44A3, SLC44A4, SLC44A5, SPHK2, SPTLC2, SRD5A3, STARD10, STARD7, SYNJ1, SYNJ2, TAMM41, TMEM38B, TPTE2, VAC14

Column: 13046_2025_3276_MOESM2_ESM.xlsx-GO-BP_lipid-Unnamed_22
Genes (106): ABCB11, ABCD1, ABCD2, ABCD3, ABCD4, ABHD1, ABHD2, ABHD3, ACAA1, ACAA2, ACACB, ACAD10, ACAD11, ACADL, ACADM, ACADS, ACADVL, ACAT1, ACAT2, ACBD5, ACOT8, ACOX1, ACOX2, ACOX3, ACOXL, ADIPOQ, ADTRP, AIG1, AKT1, AKT2, ALDH3A2, AMACR, AUH, BDH2, CEL, CNR1, CPT1A, CPT1B, CPT1C, CPT2, CRAT, CROT, DECR1, DECR2, ECH1, ECHDC1, ECHDC2, ECHS1, ECI1, ECI2, EHHADH, ETFA, ETFB, ETFBKMT, ETFDH, FAAH, FABP1, GCDH, GLYATL2, HACL1, HACL2, HADH, HADHA, HADHB, HAO1, HAO2, HSD17B10, HSD17B4, IRS1, IRS2, IVD, LEP, LONP2, LPIN1, LPIN2, LPIN3, MCAT, MCEE, MECR, MFSD2A, MLYCD, MMAA, MMUT, MTOR, NUDT19, NUDT7, PCCA, PCCB, PCK1, PCK2, PECR, PEX13, PEX2, PEX7, PHYH, PLA2G15, PLIN5, PPARA, PPARD, SCP2, SESN2, SLC25A17, SLC27A2, SLC27A4, TWIST1, TYSND1

Column: 13046_2025_3276_MOESM2_ESM.xlsx-GO-BP_lipid-Unnamed_23
Genes (67): A3GALT2, A4GALT, B3GALT1, B3GALT2, B3GALT4, B3GNT5, B4GALNT1, B4GALT3, B4GALT5, B4GALT6, CWH43, DPM1, DPM2, DPM3, FA2H, GAL3ST1, GAL3ST2, GAL3ST3, GAL3ST4, GBGT1, GPAA1, LARGE1, MPPE1, PGAP1, PGAP2, PGAP3, PGAP4, PIGA, PIGB, PIGC, PIGF, PIGG, PIGH, PIGK, PIGL, PIGM, PIGN, PIGO, PIGP, PIGQ, PIGS, PIGT, PIGU, PIGV, PIGW, PIGX, PIGY, PIGZ, PRKAA1, PYURF, SCCPDH, ST3GAL1, ST3GAL2, ST3GAL4, ST3GAL5, ST6GALNAC3, ST6GALNAC4, ST6GALNAC5, ST6GALNAC6, ST8SIA1, ST8SIA2, ST8SIA3, ST8SIA4, ST8SIA5, ST8SIA6, UGCG, UGT8

Column: 13046_2025_3276_MOESM2_ESM.xlsx-GO-BP_lipid-Unnamed_24
Genes (49): ABHD12, ABHD12B, ABHD16A, ABHD16B, ABHD6, ANGPTL3, APOA2, APOC1, APOC2, ENPP2, ENPP6, ENPP7, GDE1, GDPD1, GDPD3, GPCPD1, IDH1, INPP5F, LDLR, LIPC, LIPG, NAPEPLD, PLA2G10, PLA2G15, PLA2G4A, PLA2G4B, PLA2G4C, PLA2G4D, PLA2G4E, PLA2G4F, PLA2G5, PLA2G6, PLA2G7, PLBD1, PLBD2, PLCG1, PLCG2, PNLIPRP2, PNPLA6, PNPLA7, PNPLA8, PRDX6, PRKCD, SCARB1, SMPD1, SMPD2, SMPD3, SMPD4, SMPDL3B

Column: 13046_2025_3276_MOESM2_ESM.xlsx-GO-BP_lipid-Unnamed_25
Genes (5): ADH4, ADH5, ADH7, CYP24A1, CYP4V2

Column: 13046_2025_3276_MOESM2_ESM.xlsx-GO-BP_lipid-Unnamed_26
Genes (6): ACSL1, ACSL5, AKT1, AKT2, IRS2, THBS1

Column: 13046_2025_3276_MOESM2_ESM.xlsx-GO-BP_lipid-Unnamed_27
Genes (18): C3, CNEP1R1, CTDNEP1, DGAT2, FBXW7, FITM2, GPLD1, LDLR, MFSD2A, NR1H2, NR1H3, PLIN5, RGN, SCARB1, SIK1, SLC27A1, SREBF1, THRSP

Column: 13046_2025_3276_MOESM2_ESM.xlsx-GO-BP_lipid-Unnamed_28
Genes (13): CNEP1R1, CTDNEP1, DGAT2, GPLD1, LDLR, MFSD2A, NR1H2, NR1H3, PLIN5, RGN, SCARB1, SLC27A1, SREBF1

Column: 13046_2025_3276_MOESM2_ESM.xlsx-GO-BP_lipid-Unnamed_29
Genes (489): ABCA1, ABCA10, ABCA12, ABCA13, ABCA2, ABCA3, ABCA4, ABCA5, ABCA6, ABCA7, ABCA8, ABCA9, ABCB1, ABCB11, ABCB4, ABCC1, ABCC11, ABCC2, ABCC3, ABCC4, ABCD1, ABCD2, ABCD3, ABCD4, ABCG1, ABCG4, ABCG5, ABCG8, ABHD5, ACACA, ACACB, ACE, ACSL1, ACSL3, ACSL4, ACSL5, ACVR1C, ADIPOQ, ADORA1, ADORA2A, AGT, AGTR1, AGTR2, AKR1C1, AKR1C4, AKT1, AKT2, ALKBH7, ANGPTL3, ANO3, ANO4, ANO6, ANO7, ANO9, ANXA1, ANXA2, APBA1, APOA1, APOA2, APOA4, APOA5, APOB, APOBR, APOC1, APOC2, APOC3, APOC4, APOD, APOE, APOF, APOH, APOL1, APOL2, APOL3, APOL4, APOL5, APOL6, APOLD1, APOM, APOO, AQP9, ARL6IP1, ARL6IP5, ARV1, ASXL1, ASXL2, ATG2B, ATP10A, ATP10B, ATP10D, ATP11A, ATP11B, ATP11C, ATP1A2, ATP8A1, ATP8A2, ATP8B1, ATP8B2, ATP8B3, ATP8B4, ATP9A, ATP9B, AUP1, AVP, AVPR1A, AVPR1B, B4GALNT1, BDKRB2, BMP6, BSCL2, C1QTNF1, C2CD2L, C3, CAV1, CCK, CD36, CDC50A, CDC50B, CDS1, CDS2, CEACAM1, CEL, CERT1, CES1, CETP, CFHR4, CFTR, CHKA, CIDEA, CLN3, CLN8, CLU, CPLX1, CPT1A, CPT1B, CPT2, CPTP, CRH, CRHR1, CROT, CRP, CRY1, CYP19A1, CYP4A11, CYP4F2, CYP7A1, CYP8B1, DBI, DGAT1, DGAT2, DISP3, DRD2, DRD3, DRD4, EDN1, EEPD1, EGF, EHD1, ENPP1, ENPP7, EPRS1, ERFE, ESYT1, ESYT2, ESYT3, FABP1, FABP2, FABP3, FABP4, FABP5, FABP6, FASLG, FBXW7, FFAR2, FIS1, FITM1, FITM2, FTO, FURIN, FZD4, GAL, GALR1, GBA1, GDF9, GHRL, GIPC1, GJA1, GLS, GLS2, GLTP, GLTPD2, GM2A, GOT2, GPS2, GRAMD1A, GRAMD1B, GRAMD1C, GRM1, GRM2, GRM7, GULP1, HDLBP, HEXB, HILPDA, HRH3, IKBKE, IL1B, IL6, INHBA, IRS2, ITGAV, ITGB1, ITGB3, KCNJ10, KCNN4, KDM5B, KMO, LAMTOR1, LBP, LCAT, LCN1, LCN12, LDAF1, LDAH, LDLR, LDLRAP1, LEP, LIMA1, LIPC, LIPG, LPA, LPCAT3, LPL, LRAT, LRP1, LRP10, LRP6, LRRC8A, LRRC8C, LRRC8D, LRRC8E, MAP2K6, MEST, MFSD2A, MFSD2B, MID1IP1, MSR1, MTTP, MYB, NAXE, NCOA1, NCOA2, NFKB1, NFKBIA, NKX3-1, NMB, NME4, NMUR2, NOS2, NPC1, NPC1L1, NPC2, NPY5R, NR0B2, NR1H2, NR1H3, NR1H4, NRIP1, NTRK2, NTSR1, NUS1, OC90, OSBP, OSBP2, OSBPL10, OSBPL11, OSBPL1A, OSBPL2, OSBPL3, OSBPL5, OSBPL6, OSBPL7, OSBPL8, OSBPL9, OXT, P2RX4, P2RX7, PCSK9, PCTP, PDZD8, PER2, PIP4K2A, PITPNA, PITPNB, PITPNC1, PITPNM1, PITPNM2, PLA2G10, PLA2G12A, PLA2G12B, PLA2G1B, PLA2G2A, PLA2G2C, PLA2G2D, PLA2G2E, PLA2G2F, PLA2G3, PLA2G4A, PLA2G4C, PLA2G4F, PLA2G5, PLA2R1, PLEKHA3, PLEKHA8, PLIN2, PLIN3, PLIN5, PLSCR1, PLSCR2, PLSCR3, PLSCR4, PLSCR5, PLTP, PNLIP, PNPLA2, PNPLA8, POMC, PON1, PPARA, PPARD, PPARG, PPFIA1, PPFIA2, PPFIA3, PPFIA4, PRAF2, PRELID1, PRELID2, PRELID3A, PRELID3B, PRKAA1, PRKAA2, PRKAB2, PRKAG2, PRKCD, PRKN, PROCA1, PSAP, PSEN1, PTCH1, PTGES, PTPN11, PTPN2, RAB3A, RAB3GAP1, RBP4, RELCH, REN, RETN, RFT1, RIMS1, RPS6KB1, RXRA, SCARB1, SCARB2, SCP2, SCP2D1, SELENOM, SERAC1, SERPINA5, SFTPA1, SGPP1, SHH, SIGMAR1, SIRT1, SLC10A1, SLC10A2, SLC10A3, SLC10A4, SLC10A5, SLC10A6, SLC10A7, SLC12A2, SLC17A6, SLC17A7, SLC17A8, SLC1A1, SLC1A2, SLC1A3, SLC1A4, SLC1A5, SLC1A6, SLC1A7, SLC22A24, SLC22A9, SLC25A12, SLC25A13, SLC25A17, SLC25A18, SLC25A20, SLC25A22, SLC27A1, SLC27A2, SLC27A3, SLC27A4, SLC27A5, SLC27A6, SLC2A1, SLC38A2, SLC38A7, SLC4A1, SLC51A, SLC51B, SLC5A8, SLC66A2, SLC7A11, SLCO1A2, SLCO1B1, SLCO1B3, SLCO1C1, SLCO2A1, SLCO2B1, SLCO3A1, SMIM22, SNAP25, SOAT1, SOAT2, SPNS1, SPNS2, SPNS3, SPP1, SPX, SQLE, SREBF1, SREBF2, SSTR4, STAR, STARD10, STARD3, STARD4, STARD5, STARD6, STAT5B, STOML1, STOML2, STRA6, STX12, STX1A, STXBP1, SYK, SYT1, SYT7, TAC1, TEX2, THBS1, THRSP, TIPE3, TMF1, TNF, TNFRSF11A, TNFSF11, TRH, TRIAP1, TRPC5, TSKU, TSPO, TSPO2, TSPOAP1, TTC39B, TTPA, UGCG, UNC13B, VAMP2, VAMP7, VLDLR, VPS4A, VPS4B, VPS51, VSTM2A, XKR4, XKR5, XKR6, XKR7, XKR8, XKR9, YJEFN3, ZC3H12A, ZDHHC8, ZFYVE1

Column: 13046_2025_3276_MOESM2_ESM.xlsx-GO-BP_lipid-Unnamed_30
Genes (52): ABCA1, ABCG1, ABHD5, ACACB, ALKBH7, APOB, APOC4, ASXL1, ASXL2, C3, CD36, CES1, CIDEA, CPT1A, CRP, EHD1, FBXW7, FITM1, FITM2, FTO, HILPDA, IKBKE, IL6, ITGAV, ITGB3, LEP, LPL, MEST, MSR1, NFKB1, NFKBIA, NR1H2, NR1H3, OSBPL11, OSBPL8, PLA2G10, PLIN2, PLIN3, PLIN5, PNPLA2, PPARA, PPARD, PPARG, PTPN2, SCARB1, SIRT1, SREBF1, SREBF2, TNF, TTC39B, VSTM2A, ZC3H12A

Column: 13046_2025_3276_MOESM2_ESM.xlsx-GO-BP_lipid-Unnamed_31
Genes (25): ACACB, APOB, APOC4, ASXL2, C3, CD36, CIDEA, EHD1, FITM1, FITM2, HILPDA, IKBKE, LPL, MSR1, NFKB1, NR1H2, OSBPL11, PLA2G10, PLIN2, PLIN3, PLIN5, SCARB1, SREBF2, VSTM2A, ZC3H12A

Column: 13046_2025_3276_MOESM2_ESM.xlsx-GO-BP_lipid-Unnamed_32
Genes (21): ABCA1, ABCG1, ABHD5, ASXL1, CES1, CRP, IL6, ITGAV, ITGB3, LEP, NFKBIA, NR1H2, NR1H3, OSBPL8, PNPLA2, PPARA, PPARD, PPARG, PTPN2, TNF, TTC39B

Column: 13046_2025_3276_MOESM2_ESM.xlsx-GO-BP_lipid-Unnamed_33
Genes (14): ABHD5, APOC4, CIDEA, FITM1, FITM2, LPL, OSBPL11, OSBPL8, PLIN2, PLIN3, PLIN5, PNPLA2, PPARA, PPARG

Column: 13046_2025_3276_MOESM2_ESM.xlsx-GO-BP_lipid-Unnamed_34
Genes (9): APOC4, CIDEA, FITM1, FITM2, LPL, OSBPL11, PLIN2, PLIN3, PLIN5

Column: 13046_2025_3276_MOESM2_ESM.xlsx-GO-BP_lipid-Unnamed_35
Genes (5): ABHD5, OSBPL8, PNPLA2, PPARA, PPARG

Column: 13046_2025_3276_MOESM2_ESM.xlsx-GO-BP_lipid-Unnamed_36
Genes (14): AADAC, ABHD5, APOA1, APOA4, APOA5, APOC2, APOC3, DAGLB, FGF21, GPLD1, PIK3CG, PLIN5, PNPLA2, SORL1

Column: 13046_2025_3276_MOESM2_ESM.xlsx-GO-BP_lipid-Unnamed_37
Genes (5): APOC3, GPLD1, PIK3CG, PLIN5, SORL1

Column: 13046_2025_3276_MOESM2_ESM.xlsx-GO-BP_lipid-Unnamed_38
Genes (9): AADAC, ABHD5, APOA1, APOA4, APOA5, APOC2, DAGLB, FGF21, PNPLA2

Column: 13046_2025_3276_MOESM2_ESM.xlsx-GO-BP_lipid-Unnamed_39
Genes (150): ABCD1, ABCD2, ABCD3, ABCD4, ACACA, ACACB, ACE, ACSL1, ACSL3, ACSL4, ACSL5, ADORA1, ADORA2A, AGTR2, AKT1, AKT2, ANXA1, APBA1, APOE, ARL6IP1, ARL6IP5, ATP1A2, AVP, AVPR1A, AVPR1B, BDKRB2, CCK, CD36, CLN8, CPLX1, CPT1A, CPT1B, CPT2, CROT, CYP4A11, CYP4F2, DRD2, DRD3, DRD4, EDN1, EPRS1, ERFE, FABP1, FABP3, FABP4, FABP5, FIS1, GIPC1, GJA1, GLS, GLS2, GOT2, GRM1, GRM2, GRM7, HRH3, IL1B, IRS2, ITGB1, KCNJ10, KMO, LCN1, LCN12, MAP2K6, MFSD2A, MID1IP1, NMB, NMUR2, NPY5R, NTRK2, NTSR1, OC90, OXT, P2RX4, PER2, PLA2G10, PLA2G12A, PLA2G12B, PLA2G1B, PLA2G2A, PLA2G2C, PLA2G2D, PLA2G2E, PLA2G2F, PLA2G3, PLA2G4A, PLA2G4F, PLA2G5, PLA2R1, PLIN2, PNPLA8, PPARA, PPARD, PPARG, PPFIA1, PPFIA2, PPFIA3, PPFIA4, PRAF2, PRKAA2, PRKAB2, PRKAG2, PROCA1, PSEN1, PTGES, RAB3A, RAB3GAP1, RIMS1, RPS6KB1, SLC17A6, SLC17A7, SLC17A8, SLC1A1, SLC1A2, SLC1A3, SLC1A6, SLC1A7, SLC22A9, SLC25A12, SLC25A13, SLC25A17, SLC25A18, SLC25A20, SLC25A22, SLC27A1, SLC27A2, SLC27A3, SLC27A4, SLC27A5, SLC27A6, SLC2A1, SLC38A2, SLC38A7, SLC5A8, SLC7A11, SNAP25, SPX, SSTR4, STX1A, STXBP1, SYK, SYT1, THBS1, THRSP, TNFRSF11A, TNFSF11, TRH, TSPOAP1, UNC13B, VAMP2

Column: 13046_2025_3276_MOESM2_ESM.xlsx-GO-BP_lipid-Unnamed_40
Genes (72): ABCD1, ABCD2, ABCD3, ABCD4, ACACA, ACACB, ACE, ACSL1, ACSL3, ACSL5, AKT1, AKT2, ANXA1, APOE, AVPR1B, BDKRB2, CD36, CPT1A, CPT1B, CPT2, DRD2, DRD3, DRD4, EPRS1, FABP1, FABP3, FABP4, FABP5, IRS2, LCN1, LCN12, MFSD2A, MID1IP1, NMB, NMUR2, NTSR1, OC90, PLA2G10, PLA2G12A, PLA2G12B, PLA2G1B, PLA2G2A, PLA2G2C, PLA2G2D, PLA2G2E, PLA2G2F, PLA2G3, PLA2G4A, PLA2G4F, PLA2G5, PLA2R1, PLIN2, PNPLA8, PPARG, PRKAA2, PRKAB2, PRKAG2, PROCA1, RPS6KB1, SLC25A20, SLC27A1, SLC27A2, SLC27A3, SLC27A4, SLC27A5, SLC27A6, SLC2A1, SPX, SSTR4, SYK, THBS1, THRSP

Column: 13046_2025_3276_MOESM2_ESM.xlsx-GO-BP_lipid-Unnamed_41
Genes (10): ACSL1, ACSL5, AKT1, AKT2, CD36, IRS2, SLC27A1, SLC27A5, SLC2A1, THBS1

Column: 13046_2025_3276_MOESM2_ESM.xlsx-GO-BP_lipid-Unnamed_42
Genes (92): ABCA1, ABCA12, ABCA3, ABCA4, ABCA7, ABCB1, ABCB4, ABCC1, ABCG1, ABCG8, ANO3, ANO4, ANO6, ANO7, ANO9, APOA1, APOA2, APOA4, APOA5, APOC1, APOC2, APOC3, APOE, ATP10A, ATP10B, ATP10D, ATP11A, ATP11B, ATP11C, ATP8A1, ATP8A2, ATP8B1, ATP8B2, ATP8B3, ATP8B4, ATP9A, ATP9B, C2CD2L, CDC50A, CDC50B, CERT1, CETP, CPTP, DBI, FASLG, GLTP, GLTPD2, KCNN4, LDLR, MFSD2A, MTTP, NPC2, OSBPL10, OSBPL2, OSBPL5, OSBPL8, P2RX7, PCTP, PITPNA, PITPNB, PITPNC1, PITPNM1, PITPNM2, PLA2G10, PLEKHA3, PLEKHA8, PLSCR1, PLSCR2, PLSCR3, PLSCR4, PLSCR5, PLTP, PRELID1, PRELID2, PRELID3A, PRELID3B, PRKCD, SCARB1, SCARB2, SCP2, SCP2D1, SLC4A1, SLC66A2, TIPE3, TRIAP1, TRPC5, XKR4, XKR5, XKR6, XKR7, XKR8, XKR9

Column: 13046_2025_3276_MOESM2_ESM.xlsx-GO-BP_lipid-Unnamed_43
Genes (9): ATP11A, ATP11B, ATP11C, ATP8A1, ATP8A2, ATP8B1, CDC50A, CDC50B, SCARB2

Column: 13046_2025_3276_MOESM2_ESM.xlsx-GO-BP_lipid-Unnamed_44
Genes (339): AADAC, ABCB11, ABCD1, ABCD2, ABCD3, ABCD4, ABHD1, ABHD12, ABHD12B, ABHD16A, ABHD16B, ABHD2, ABHD3, ABHD4, ABHD5, ABHD6, ACAA1, ACAA2, ACACB, ACAD10, ACAD11, ACADL, ACADM, ACADS, ACADVL, ACAT1, ACAT2, ACBD5, ACER1, ACER2, ACER3, ACOT8, ACOX1, ACOX2, ACOX3, ACOXL, ADIPOQ, ADORA1, ADRA2A, ADTRP, AIG1, AKR1B10, AKR1C3, AKR1D1, AKT1, AKT2, ALDH3A2, ALK, AMACR, ANGPTL3, AOAH, APOA1, APOA2, APOA4, APOA5, APOB, APOC1, APOC2, APOC3, APOE, ASAH1, ASAH2, ASAH2B, ASPG, AUH, BCO1, BCO2, BDH2, BSCL2, CDK4, CEL, CES1, CES2, CES3, CES4A, CES5A, CIDEA, CLPS, CLPSL1, CLPSL2, CNR1, CPS1, CPT1A, CPT1B, CPT1C, CPT2, CRABP1, CRAT, CROT, CRTC3, CYP19A1, CYP1A2, CYP1B1, CYP24A1, CYP26A1, CYP26B1, CYP26C1, CYP27A1, CYP27B1, CYP2W1, CYP39A1, CYP3A4, CYP46A1, CYP4A11, CYP4F11, CYP4F12, CYP4F2, CYP4F3, CYP7A1, DAGLA, DAGLB, DDHD1, DDHD2, DECR1, DECR2, ECH1, ECHDC1, ECHDC2, ECHS1, ECI1, ECI2, EHHADH, ENPP2, ENPP6, ENPP7, ETFA, ETFB, ETFBKMT, ETFDH, FAAH, FAAH2, FABP1, FABP12, FABP2, FABP3, FABP4, FABP5, FABP6, FABP7, FABP9, FGF21, FGF23, FMC1, FUCA1, GALC, GBA1, GBA2, GBA3, GCDH, GDE1, GDPD1, GDPD3, GLA, GLYATL2, GM2A, GPCPD1, GPLD1, HACL1, HACL2, HADH, HADHA, HADHB, HAO1, HAO2, HCAR2, HEXA, HEXB, HINT2, HSD11B1, HSD17B10, HSD17B11, HSD17B14, HSD17B4, HSD17B6, IAH1, IDH1, IL1B, INPP5F, INS, IRS1, IRS2, IVD, LDAH, LDLR, LEP, LGALS12, LIPA, LIPC, LIPE, LIPF, LIPG, LIPH, LIPI, LIPJ, LIPK, LIPM, LIPN, LONP2, LPIN1, LPIN2, LPIN3, LPL, LRCOL1, LRP1, LYPLA2, MCAT, MCEE, MECR, MFSD2A, MGLL, MGST2, MLYCD, MMAA, MMUT, MT3, MTOR, NAAA, NAGA, NAPEPLD, NCEH1, NEU1, NEU2, NEU3, NEU4, NUDT19, NUDT7, OC90, PAFAH1B1, PAFAH1B2, PAFAH1B3, PAFAH2, PCCA, PCCB, PCK1, PCK2, PDE3B, PDXDC1, PECR, PEX13, PEX2, PEX7, PHYH, PIK3CG, PLA1A, PLA2G10, PLA2G12A, PLA2G12B, PLA2G15, PLA2G1B, PLA2G2A, PLA2G2C, PLA2G2D, PLA2G2E, PLA2G2F, PLA2G4A, PLA2G4B, PLA2G4C, PLA2G4D, PLA2G4E, PLA2G4F, PLA2G5, PLA2G6, PLA2G7, PLAAT1, PLAAT2, PLAAT3, PLAAT4, PLBD1, PLBD2, PLCB1, PLCB2, PLCB3, PLCB4, PLCD1, PLCD3, PLCD4, PLCE1, PLCG1, PLCG2, PLCH1, PLCH2, PLCXD2, PLCXD3, PLCZ1, PLD1, PLD2, PLD6, PLIN1, PLIN5, PNLIP, PNLIPRP2, PNLIPRP3, PNPLA1, PNPLA2, PNPLA3, PNPLA4, PNPLA5, PNPLA6, PNPLA7, PNPLA8, PPARA, PPARD, PPT1, PRDX6, PRKAA1, PRKCD, PRKCE, RAB7A, RARRES2, SCARB1, SCARF1, SCP2, SCT, SESN2, SGPL1, SIRT2, SLC25A17, SLC27A2, SLC27A4, SMPD1, SMPD2, SMPD3, SMPD4, SMPDL3B, SNX17, SORL1, SPHK1, SPP1, SRD5A1, SRD5A3, STS, SULT1E1, SULT2A1, THRA, TNF, TWIST1, TYSND1, YWHAH, ZPBP2

Column: 13046_2025_3276_MOESM2_ESM.xlsx-GO-BP_lipid-Unnamed_45
Genes (20): ANO3, ANO4, ANO6, ANO7, ANO9, FASLG, P2RX7, PLSCR1, PLSCR2, PLSCR3, PLSCR4, PLSCR5, SLC4A1, TRPC5, XKR4, XKR5, XKR6, XKR7, XKR8, XKR9

Column: 13046_2025_3276_MOESM2_ESM.xlsx-GO-BP_lipid-Unnamed_46
Genes (387): AADAC, ABCA1, ABCA2, ABCA3, ABCA7, ABCB11, ABCB4, ABCD1, ABCD2, ABCG1, ABHD5, ABHD6, ACACA, ACACB, ACADL, ACADM, ACADVL, ACOX1, ACSL1, ACSL3, ADGRF5, ADIPOQ, ADIPOR1, ADIPOR2, ADM, ADORA1, ADRA2A, AGAP2, AGT, AGTR1, AKR1C3, AKT1, AKT2, ALAS1, ALK, AMBRA1, ANGPTL3, ANGPTL4, ANGPTL8, ANKRD1, ANXA1, APOA1, APOA2, APOA4, APOA5, APOB, APOC1, APOC2, APOC3, APOD, APOE, APPL2, ARF1, ARV1, ASAH1, ASXL3, ATG14, ATP1A1, AVIL, AVP, AVPR1A, BBS4, BCL11B, BMP2, BMP5, BMP6, BRCA1, BSCL2, C1QTNF2, C3, CAPN2, CARM1, CAV1, CCDC3, CCL19, CCL21, CCN1, CCR7, CD19, CD36, CD74, CD81, CDC42, CDK4, CEACAM1, CES1, CGA, CHD9, CHP1, CHRM5, CIDEA, CLCN2, CNEP1R1, CNR1, CPT1A, CPT2, CREB1, CREBBP, CREBL2, CRTC3, CTDNEP1, CYP1A1, CYP27B1, CYP4A11, CYP51A1, CYP7A1, DAB2IP, DAGLB, DGAT2, DGKQ, DGKZ, DHCR7, DHH, DISP3, DKK3, DKKL1, DNAJC15, DNAJC19, EDF1, EEF1A2, EGR1, EIF6, ELOVL5, ELOVL6, ENHO, ENPP7, EPHA8, EPHX2, ERFE, ERLIN1, ERLIN2, ETFBKMT, F2, FABP1, FABP3, FABP5, FADS1, FAM3A, FASN, FBXW7, FDFT1, FDPS, FGF1, FGF19, FGF2, FGF21, FGFR3, FGFR4, FGR, FHL2, FITM2, FLT1, FLT3, FMC1, FMO5, FPR2, FSHB, G0S2, GAL, GFI1, GGPS1, GHSR, GIP, GLIPR1, GNB3, GOLM1, GPAM, GPER1, GPLD1, GPS2, GRHL1, GSTZ1, H6PD, HCAR2, HDAC3, HELZ2, HMGCR, HMGCS1, HMGCS2, HNF4A, HSD17B13, HTR2A, HTR2B, HTR2C, ID2, IDH1, IDI1, IFNG, IGFBP7, IL1B, INS, INSIG1, IRS1, IRS2, KIT, KPNB1, LACTB, LAMTOR1, LDLR, LDLRAP1, LEP, LGALS12, LONP2, LPCAT1, LPCAT3, LPGAT1, LSR, LSS, LYN, MACROH2A1, MALRD1, MBOAT7, MBTPS1, MBTPS2, ME1, MED1, MFSD2A, MID1IP1, MLXIPL, MLYCD, MTMR1, MTMR2, MTMR3, MTMR4, MTMR9, MTOR, MVD, MVK, NCOA1, NCOA2, NCOA6, NCOR1, NCOR2, NFKB1, NFYA, NFYB, NFYC, NOD2, NPAS2, NPC2, NR0B1, NR1D1, NR1D2, NR1H2, NR1H3, NR1H4, NR4A3, NR5A1, NSMAF, OPA3, ORMDL1, ORMDL2, ORMDL3, P2RY12, PANK2, PCK1, PDE3B, PDGFA, PDGFB, PDGFRA, PDGFRB, PDK1, PDK2, PDK3, PDK4, PDP1, PDP2, PDPR, PEX11A, PHB2, PIBF1, PIK3CG, PIK3IP1, PIK3R4, PIP4K2A, PIP4K2B, PIP4K2C, PLA2G3, PLIN2, PLIN5, PLPP1, PMVK, PNPLA2, PPARA, PPARD, PPARG, PPARGC1A, PPP2R5A, PPP4R3B, PRKAA1, PRKAA2, PRKAB2, PRKAG2, PRKCD, PRKCE, PRKD1, PROX1, PSAP, PSAPL1, PTGS2, PTK2, PTK2B, RAB38, RACK1, RAN, RARRES2, RDH10, REST, RGL1, RGN, RORA, RORC, RUBCN, RUBCNL, RXRA, SAMD8, SC5D, SCAP, SCARB1, SCD, SCT, SEC14L2, SERPINA12, SERPINA3, SIK1, SIN3A, SIN3B, SIRT1, SIRT3, SIRT4, SLC22A13, SLC27A1, SLC45A3, SMARCD3, SMPD2, SMPD3, SNAI1, SNAI2, SOD1, SORBS1, SORL1, SOX9, SP1, SPHK1, SPHK2, SQLE, SRC, SREBF1, SREBF2, STAR, STARD4, STAT5B, STOML2, STUB1, SULT2A1, TBL1X, TBL1XR1, TEK, TGFB1, TGS1, THRA, THRSP, TIAM2, TIPE3, TM6SF2, TM7SF2, TNF, TNFRSF1A, TNFRSF21, TREX1, TRIB3, TSPO, TTC39B, TWIST1, TXNRD1, TYSND1, UGT1A1, UGT1A8, UGT1A9, VAV2, VAV3, WASHC1, WDTC1, WNT4, ZBTB20, ZFP69, ZMPSTE24

Column: 13046_2025_3276_MOESM2_ESM.xlsx-GO-BP_lipid-Unnamed_47
Genes (90): ABCB11, ABCD1, ABCD2, ACACB, ACADL, ACADVL, ADIPOQ, ADIPOR1, ADIPOR2, AKT1, AKT2, ANXA1, APOA1, APOA4, APOA5, APOC1, APOC2, APOC3, APPL2, AVP, AVPR1A, BRCA1, CAV1, CD74, CEACAM1, CNR1, CPT1A, CYP7A1, DGAT2, EIF6, ELOVL5, ERFE, ERLIN1, ERLIN2, ETFBKMT, FABP1, FABP3, FABP5, GHSR, GIP, GSTZ1, IL1B, INS, INSIG1, IRS1, IRS2, LONP2, LPGAT1, MFSD2A, MID1IP1, MLXIPL, MLYCD, MTOR, NCOR1, NR1H2, NR1H3, NR4A3, PANK2, PDK1, PDK2, PDK3, PDK4, PDP1, PDP2, PDPR, PIBF1, PLA2G3, PLIN5, PPARA, PPARD, PPARG, PPARGC1A, PRKAA2, PRKAB2, PRKAG2, PTGS2, RGN, SCAP, SIRT1, SIRT4, SLC22A13, SLC45A3, SOX9, SREBF1, TREX1, TRIB3, TWIST1, TYSND1, UGT1A8, WDTC1

Column: 13046_2025_3276_MOESM2_ESM.xlsx-GO-BP_lipid-Unnamed_48
Genes (7): ELOVL1, ELOVL2, ELOVL3, ELOVL4, ELOVL5, ELOVL6, ELOVL7

Column: 13046_2025_3276_MOESM2_ESM.xlsx-GO-BP_lipid-Unnamed_49
Genes (9): B3GALT1, B3GALT2, B4GALT3, FA2H, GAL3ST1, GALC, GBA3, PNLIPRP2, UGT8

Column: 13046_2025_3276_MOESM2_ESM.xlsx-GO-BP_lipid-Unnamed_50
Genes (6): B3GALT1, B3GALT2, B4GALT3, FA2H, GAL3ST1, UGT8

Column: 13046_2025_3276_MOESM2_ESM.xlsx-GO-BP_lipid-Unnamed_51
Genes (16): FUCA1, GALC, GBA1, GBA2, GBA3, GLA, GM2A, HEXA, HEXB, NAGA, NEU1, NEU2, NEU3, NEU4, PNLIPRP2, PRKCD

Column: 13046_2025_3276_MOESM2_ESM.xlsx-GO-BP_lipid-Unnamed_52
Genes (38): ACSL1, ACSL4, AGMO, C3, CNEP1R1, CTDNEP1, DGAT1, DGAT2, FBXW7, FITM2, GK, GPAM, GPAT2, GPAT3, GPAT4, GPLD1, LDLR, LPGAT1, LPIN1, LPIN2, LPIN3, LPL, MFSD2A, MOGAT1, MOGAT2, MOGAT3, NR1H2, NR1H3, PCK1, PCK2, PLIN5, PNPLA3, RGN, SCARB1, SIK1, SLC27A1, SREBF1, THRSP

Column: 13046_2025_3276_MOESM2_ESM.xlsx-GO-BP_lipid-Unnamed_53
Genes (38): AADAC, ABHD5, APOA1, APOA4, APOA5, APOB, APOC2, APOC3, CPS1, DAGLB, DDHD2, FABP1, FABP12, FABP2, FABP3, FABP4, FABP5, FABP6, FABP7, FABP9, FGF21, GPLD1, LIPC, LIPE, LIPG, LIPH, LIPI, LPL, MGLL, PIK3CG, PLIN5, PNLIPRP2, PNPLA1, PNPLA2, PNPLA3, PNPLA4, PNPLA5, SORL1

Column: 13046_2025_3276_MOESM2_ESM.xlsx-GO-BP_lipid-Unnamed_54
Genes (9): ACADS, MCEE, MMAA, MMUT, PCCA, PCCB, PCK1, PCK2, PHYH

Column: 13046_2025_3276_MOESM2_ESM.xlsx-GO-BP_lipid-Unnamed_55
Genes (81): ABCA1, ABCG1, ABHD5, ACACB, ACVR1C, ALKBH7, ANGPTL3, APOA1, APOB, APOC4, APOE, ASXL1, ASXL2, AUP1, B4GALNT1, BSCL2, C3, CAV1, CD36, CDS1, CDS2, CES1, CIDEA, CPT1A, CRP, CRY1, DGAT1, DGAT2, EHD1, ENPP1, FBXW7, FFAR2, FITM1, FITM2, FTO, GBA1, GM2A, HEXB, HILPDA, IKBKE, IL1B, IL6, ITGAV, ITGB3, LDAF1, LDAH, LEP, LPL, MEST, MSR1, NFKB1, NFKBIA, NR1H2, NR1H3, NRIP1, OSBPL11, OSBPL8, PLA2G10, PLA2G4C, PLIN2, PLIN3, PLIN5, PNPLA2, PPARA, PPARD, PPARG, PTPN2, SCARB1, SIRT1, SMIM22, SOAT1, SQLE, SREBF1, SREBF2, STARD4, STAT5B, TNF, TTC39B, VSTM2A, ZC3H12A, ZFYVE1

Column: 13046_2025_3276_MOESM2_ESM.xlsx-GO-BP_lipid-Unnamed_56
Genes (109): A3GALT2, A4GALT, ABCA2, ABCA8, ACER1, ACER2, ACER3, AGK, ALDH3A2, ALDH3B1, ALDH3B2, ALOX12B, ALOXE3, ASAH1, ASAH2, ASAH2B, B3GALT1, B3GALT2, B3GALT4, B4GALNT1, B4GALT3, B4GALT5, B4GALT6, CCN1, CERKL, CERS1, CERS2, CERS3, CERS4, CERS5, CERS6, CERT1, CLN8, CSNK1G2, CYP4F22, DEGS1, DEGS2, ELOVL1, ELOVL2, ELOVL3, ELOVL4, ELOVL5, ELOVL6, ELOVL7, ENPP7, FA2H, GAL3ST1, GBA1, HACD1, HACD2, HACD3, HACD4, KDSR, LARGE1, NSMAF, ORMDL1, ORMDL2, ORMDL3, P2RX1, PEMT, PLPP1, PLPP2, PLPP3, PNPLA1, PPM1L, PRKAA1, PRKCD, PRKD1, PRKD2, PRKD3, RACK1, SAMD8, SGMS1, SGMS2, SGPL1, SGPP1, SGPP2, SIRT3, SMPD1, SMPD2, SMPD3, SMPD4, SPHK1, SPHK2, SPTLC1, SPTLC2, SPTLC3, SPTSSA, SPTSSB, ST3GAL1, ST3GAL2, ST3GAL5, ST6GALNAC3, ST6GALNAC4, ST6GALNAC5, ST6GALNAC6, ST8SIA1, ST8SIA2, ST8SIA3, ST8SIA4, ST8SIA5, ST8SIA6, TLCD3B, TNF, TNFRSF1A, UGCG, UGT8, VAPA, VAPB
